Paper: PMC4888480
Source: Rummagene, which extracts columns of genes from supplementary tables. Genes are given as human symbols even where the study used another organism, and not in the table's order.

Column: 12889_2016_Article_3095.nxml--Country
Caption: residence acquisition are complicated, as well as rights of access to health care. Table **3**  MIPEX dataMIPEX dimensionsAnti discriminationATBGCHDEDKEEELESFIFRHRHUITLTLULVMTNLPTROSESKUK
Genes (13): DKK1 DOLK MCAT CALR CFI F2 HR BCAM STS LIPG UCK2 LTA C4B
